Paper: PMC12247201
Source: Rummagene, which extracts columns of genes from supplementary tables. Genes are given as human symbols even where the study used another organism, and not in the table's order.

Column: 12935_2025_3888_MOESM1_ESM.xlsx-Sheet1-Supplemental_Table_1
Genes (107): ACTA1, ACTA2, ADAM10, ADAM9, ADAMTS5, ADGRG1, ADGRG6, ANXA2, ASPN, BGN, CADM1, CADM3, CADM4, CCN1, CCN2, CD151, CD177, CD200, CDH1, CDH2, CLDN1, CLDN17, CLDN3, CLDN5, COL11A1, COL16A1, COL3A1, COL5A1, CPE, CTNNB1, CTSS, CXADR, CXCL12, DAG1, DCN, ECM2, EGFL6, EPCAM, ESM1, ESRP1, FAP, FBN1, FN1, GFAP, GPC1, GPNMB, IBSP, ICAM2, IGF1, ILK, ITGA2B, ITGA3, ITGA9, ITGAL, ITGB1BP1, JAM3, KDR, KRT18, KRT19, KRT20, KRT5, KRT7, KRT8, LAMB2, LCP1, LGALS1, LILRB2, LRRC15, MMP2, MMP3, MMP9, MSN, NDRG1, NECTIN2, NECTIN3, NID1, NLGN4X, NRXN3, OLFM4, OLFML2A, OVOL1, P4HB, PDGFRA, PPP1CA, PRKCA, PRRX1, PTPRD, PTPRM, PXN, SELL, SPARC, SPARCL1, SPP1, SYK, TENM1, TGFBI, THBS1, THBS4, THY1, TJP1, TJP2, TNN, TSPAN8, TWIST2, VCAM1, VIM, VWF
